Paper: PMC9916831
Gene lists read by software from the paper's tables and supplementary files (Rummagene). Names were converted to human gene symbols, whatever the organism studied; row order is not kept.

Column: ijms-24-01992.nxml--Gene
Caption: including 19 downregulated and 49 upregulated genes in OSCC (Figure 1C,D, Table 2 and **Table 3**)  The upregulated glycolysis-related genes in OSCCCDK1EXT1P4HA2DEPDC1P4HA1TPBGHK3VCANAGRNKIF20APLOD2IGFBP3HMMRNT5EAURKACENPACHST2ENO2STC2COL5A1ARTNTGFBIMIOXLHX9
Genes (25): PLOD1, GPC1, NUP155, CHST1, PFKFB4, SLC16A3, VEGFA, NUP107, EXT2, ISG20, SPAG4, B4GALT4, XYLT2, TGFA, PYGL, BPGM, STMN1, MET, EGFR, KDELR3, EGLN3, STC1, DDIT4, CHPF, TPST1

Column: ijms-24-01992.nxml--Gene_1
Genes (24): CHST2, TGFBI, HMMR, P4HA1, TPBG, LHX9, EXT1, CDK1, AURKA, ENO2, KIF20A, MIOX, PLOD2, DEPDC1, COL5A1, P4HA2, NT5E, STC2, AGRN, ARTN, HK3, CENPA, VCAN, IGFBP3
